Paper: PMC3660257
Gene lists read by software from the paper's tables and supplementary files (Rummagene). Names were converted to human gene symbols, whatever the organism studied; row order is not kept.

Column: pone.0064271.s004.xlsx-Sheet1-Gene
Caption: 38 indel mutations (11 insertions and 27 deletions) in 19 genes from 21 patients (**Table S3**)  Genetic alterations per patients.(XLSX)  Click here for additional data file
Genes (162): ABL1, ACVR2A, AKT1, AKT2, ALK, APC, ATM, AXIN2, BCL10, BCL2, BCL9, BCL9L, BLM, BMPR1A, BRAF, BRCA1, BRCA2, BUB1B, CARD11, CCND1, CDK4, CDK6, CDKN1B, CDKN2A, CDX2, CEBPA, CHEK2, CREB1, CREBBP, CSF1, CSF1R, CSMD3, CTNNB1, CYLD, DCC, EGFR, ELK1, ELN, ENG, EP300, EPHA1, EPHA2, EPHB1, EPM2A, ERBB2, ERCC1, ERCC2, ERCC5, EWSR1, EXT1, EXT2, FANCA, FANCE, FBXW7, FGFR1, FGFR2, FGFR3, FLI1, FLT3, FOXL2, FOXN1, GATA1, GATA2, GATA3, GNAS, GPC3, HIP1, HNF1A, HRAS, IL21R, IL6ST, JAK1, JAK2, JAK3, KIT, KMT2A, KRAS, LCK, LMTK1, MAF, MAFB, MAP2K4, MDM2, MEN1, MET, MLH1, MLH3, MMP14, MPL, MSH2, MSH6, MUSK, MUTYH, MYC, MYH11, MYH9, NF1, NF2, NFKB2, NOTCH1, NPM1, NRAS, NSD2, NTRK1, NTRK3, OBSCN, PALB2, PARP1, PDGFRB, PIK3CA, PIK3R1, PIM1, PLAG1, PML, PMS1, PMS2, PRDM16, PRR11, PTEN, PTK7, PTPN11, RAD51B, RAF1, RARA, RASSF1, RB1, RECQL4, REL, ROS1, RUNX1, RYR1, SCG3, SH3GL1, SMAD2, SMAD4, SMARCB1, SMO, SPP1, SPTAN1, SRC, STK11, STK11IP, SUFU, TAF1, TAF15, TEK, TGFBR2, TLX1, TLX3, TOP1, TOP2A, TP53, TRRAP, TSC1, TSC2, TTN, VEGFA, VHL, WAS, WRN, XPC, ZNF276

Column: pone.0064271.s002.xlsx-Sheet1-AATK
Caption: A total of 183 genes (**Table S1**)  Gene list.(XLSX)  Click here for additional data file
Genes (182): ABL1, ABL2, ACVR2A, AKT1, AKT2, ALK, APC, ATM, AXIN2, BCL10, BCL2, BCL9, BLM, BMPR1A, BRAF, BRCA1, BRCA2, BRIP1, BUB1B, CARD11, CBL, CCND1, CDH1, CDK4, CDK6, CDKN1B, CDKN2A, CDX2, CEBPA, CHEK2, CREB1, CREBBP, CSF1, CSF1R, CSMD3, CTNNB1, CYLD, DCC, EGFR, ELK1, ELN, ENG, EP300, EPHA1, EPHB1, EPM2A, ERBB2, ERCC1, ERCC2, ERCC3, ERCC4, ERCC5, EWSR1, EXT1, EXT2, EZH2, FANCA, FANCC, FANCE, FANCF, FBXW7, FGFR1, FGFR2, FGFR3, FLI1, FLT3, FOXL2, FOXN1, GATA1, GATA2, GATA3, GNAS, GPC3, HIP1, HNF1A, HRAS, IDH1, IL21R, IL6ST, ITK, JAK1, JAK2, JAK3, KIT, KMT2A, KRAS, LCK, MAF, MAFB, MAP2K4, MDM2, MEN1, MET, MLH1, MLH3, MMP14, MPL, MSH2, MSH6, MUSK, MUTYH, MYC, MYCN, MYH11, MYH9, NEK11, NF1, NF2, NFKB2, NOTCH1, NPM1, NRAS, NSD2, NTRK1, NTRK3, OBSCN, PALB2, PARP1, PDGFRA, PDGFRB, PHOX2B, PIK3CA, PIK3R1, PIM1, PLAG1, PML, PMS1, PMS2, PRDM16, PRKAR1A, PTEN, PTGS2, PTK7, PTPN11, RAD51B, RAF1, RARA, RASSF1, RB1, RECQL4, REL, RET, ROR1, ROS1, RUNX1, RYR1, SH3GL1, SMAD2, SMAD4, SMARCB1, SMO, SPP1, SPTAN1, SRC, STAT1, STAT3, STK11, STK11IP, SUFU, SYK, TAF15, TAF1L, TEK, TGFA, TGFBR1, TGFBR2, TLX1, TLX3, TOP1, TOP2A, TP53, TRRAP, TSC1, TSC2, TTN, VEGFA, VHL, WAS, WRN, WT1, XPA, XPC
